Paper: PMC8733122
Source: Rummagene, which extracts columns of genes from supplementary tables. Genes are given as human symbols even where the study used another organism, and not in the table's order.

Column: main.nxml--Gene
Caption: or no evidence was noted. In total, we compiled this list of 35 antigens (**Table 1**)  Myocarditis-Associated Cardiac AntigensMYO6MYH7CHRM2MYBPC3MYBPC2APOHLAMA1TMPRSS4TNNI3TNNT2ADRB1ACTC1TPM1TPM2TPM3ACO1SLC25A4CKBCKMT2CKMT1ACKMDESDLDHSPD1HSPA1AVIMTRIM21SSBPKLRUQCC1ATP1A1NPPBNPPATNNC1TMEM65
Genes (35): ACO1 ACTC1 ADRB1 APOH ATP1A1 CHRM2 CKB CKM CKMT1A CKMT2 DES DLD HSPA1A HSPD1 LAMA1 MYBPC2 MYBPC3 MYH7 MYO6 NPPA NPPB PKLR SLC25A4 SSB TMEM65 TMPRSS4 TNNC1 TNNI3 TNNT2 TPM1 TPM2 TPM3 TRIM21 UQCC1 VIM

Column: mmc1.docx-0-Supplementary_Table_1_Spike_Sequences_Homologous_to_Cardiac_Proteins_3
Genes (23): ACO1 ACTC1 ADRB1 ATP1A1 CHRM2 CKMT1A CKMT2 LAMA1 MYBPC2 MYBPC3 MYH7 MYO6 NPPA PKLR SSB TMEM65 TMPRSS4 TNNI3 TNNT2 TPM1 TPM2 TRIM21 VIM
